Paper: PMC10695390
Source: Rummagene, which extracts columns of genes from supplementary tables. Genes are given as human symbols even where the study used another organism, and not in the table's order.

Column: pbio.3002416.s009.xlsx-Fig_3-Unnamed_0; pbio.3002416.s009.xlsx-Fig_3-Unnamed_19
Caption: Information files. The underlying data for all figures are provided in supporting information file **S1 Data**  The underlying data for all figures.(XLSX)  Click here for additional data file
Genes (41): ACKR2 ARHGEF15 ATP5PF BAG6 C12orf57 C2 C3 C4A C5 C6 C6orf47 C7 C9 CD80 CENPX CLIC1 DIO2 DIO3 ELSPBP1 ENPP3 F10 F11 F12 F2 F3 F5 F7 F8 F9 GPANK1 H1-0 HMX1 HSPB8 MAB21L3 MSH5 NDUFA2 PRB3 RLN2 UBA7 USE1 WHR1
